Paper: PMC7019256
Gene lists read by software from the paper's tables and supplementary files (Rummagene). Names were converted to human gene symbols, whatever the organism studied; row order is not kept.

Column: jcm-09-00063.nxml--Growth_Factors
Caption: GM-CSF, IFN-g, IP-10, MCP-1, MIP1-a, PDGF-bb, MIP-1b, RANTES, TNF-a, VEGF, TGF-b1, TGF-b2, and TGF-b3 (**Table 2**)  Analyzed tear soluble factorsSCGF-bSCFB-NGFLIFIL-3IL-7GM-CSF
Genes (6): IL10, MIF, TNFSF10, IL5, IL13, IL4

Column: jcm-09-00063.nxml--Unnamed_4
Caption: GM-CSF, IFN-g, IP-10, MCP-1, MIP1-a, PDGF-bb, MIP-1b, RANTES, TNF-a, VEGF, TGF-b1, TGF-b2, and TGF-b3 (**Table 2**)  Analyzed tear soluble factorsSCGF-bSCFB-NGFLIFIL-3IL-7GM-CSF
Genes (6): CXCL9, CCL2, CXCL10, CCL7, CCL5, CCL27
